Paper: PMC7162521
Gene lists read by software from the paper's tables and supplementary files (Rummagene). Names were converted to human gene symbols, whatever the organism studied; row order is not kept.

Column: pone.0231833.s002.docx-0-Unnamed_0
Caption: a Spearman correlation was performed to identify potential associations between interleukins and clinical parameters (**S1 Table**)  Spearman correlation matrix.T stage: describing the size and depth of tumor invasion; N stage: tumor involvement of nearby lymph nodes; M category: distant metastasis; UICC (Union for International Cancer Control): comprising the TNM categories; R: residual tumor at resection margins; G: grading of tumor cells. Significant p values (p<0.05) are highlighted in italic. Correlation coefficient is presented in parenthesizes.(DOCX)  Click here for additional data file
Genes (6): IL2, IL6, IL4, IL22, IL10, IL17A
